Paper: PMC10104878 (part 50 of 99)
Source: Rummagene, which extracts columns of genes from supplementary tables. Genes are given as human symbols even where the study used another organism, and not in the table's order.

Column: 41419_2023_5788_MOESM3_ESM.txt--Unnamed_237
Caption: on five independent GBM expression datasets for all the human TFs [33] (Supplementary Table **S2**)  Supplementary Table S2
Genes (552): TLX2 PKLR ZNF771 GPR26 RCE1 DHTKD1 ACTL10 CADM3 GTSF1 AZIN1 RBM12B SLC6A6 DEPP1 RHOBTB2 RHCG CUL4B ZBTB32 IFITM2 REV3L BCL2L12 KLK4 TIA1 ZSCAN2 ZNF491 H2AP RNF114 PSPN TTC38 PLCB2 DNTT ARHGAP28 SLC25A3 CEP78 P2RY1 TMC6 LRRC40 HMGB4 PHTF2 ROCK2 IL2RA RHBDF2 RPA2 RAVER1 WDR17 KCNK2 MUC3B CCNF ELF4 F2 KIF25 MED31 PCDHA2 REN RFNG PAX5 ARF3 MAS1L MATR3 YPEL1 WRNIP1 ATP5F1B ATOH8 SVIL SLC22A1 CD8A SERPINB13 OR7C2 ZNF140 NEFH SNX8 P2RY13 MT1F SIX4 BMP8A CEBPA FOXN4 CYP4X1 NUP214 DISC1 MEGF9 SMCO4 TAC3 SCEL TRPM4 KLK3 BEX4 FHIP1B ZNF580 NOL11 SLC4A7 PTBP2 RPS2 CIB3 FTH1 ADCK1 SIAH1 NOTCH2 HNRNPH3 RPF1 STX19 NBPF3 MEF2D ITGB2 RALGDS BAZ2B FUT1 EXOC3L2 MTSS2 SPN SCARF2 GLMP CDC14A ACSL6 MYOF GRM8 TAGLN3 PAX1 PCYT1B TULP2 DMP1 LHX6 GALNT2 TMBIM4 PEX13 MDC1 SIRPD H3C11 GRK2 KRT34 ZNF260 MARCKSL1 PABPN1 MRM1 MPL NFAM1 BIN1 GPR135 IFNLR1 ALDOB KLK2 SMIM3 IFNA7 IL37 SSU72 ZNF16 ZCCHC2 UPF3B RRP1 KCTD2 CCNK ZSCAN26 MAPKAPK5 LRRTM1 BCAT2 STIL ITPR3 CSMD3 IKBIP ZBTB7A TP73 ZNF133 GRM5 IL1RN CCDC66 ZCCHC4 HES7 PRDX3 RPLP2 LRFN4 ZFP2 C11orf42 RRP15 IL15RA MLLT1 FMR1 SPDEF EIF3H LIMCH1 TRAK1 ZDHHC15 RABEP1 EYA1 COLEC10 ZMIZ2 POU3F4 ITGB3BP CTSD TLR5 CSHL1 SSPN USP37 TAB1 MAFG DOP1A PEX16 ACSF3 MYH13 CASP8 PLEC RASSF7 INTS7 CST7 DZIP1L PVR NAB1 SNTG1 SPIN4 ANGPTL7 MPPED1 CCDC59 CHPF PRDM1 BFAR PPWD1 MCL1 TPSG1 PPM1J XPNPEP3 B3GNT6 SLC22A8 LSM5 LUC7L3 NXPH2 SEC61B FERRY3 TEKT5 RPS6KC1 TAPT1 ANGPTL2 SMOX DYNC2H1 EXOC4 MRPL41 PYGO2 DUSP9 CNOT8 TMOD2 SIGLEC10 POMGNT1 PACSIN1 MAPKAPK2 PLA2G2D RHAG BCL7A TRIM8 SMU1 GSTK1 S100A11 NCAM1 ARID5A UBE2K TXNDC17 RUVBL1 ABI3 LCE3D WDR37 CDX4 SNRPA1 CALY NCR2 PNMT HOXA3 PTPN4 ALG5 FUT7 RTP3 PDE6A AP1M1 KDM3B OSBPL7 SRRM2 MFGE8 LYN SOCS3 ERO1A COIL MZF1 PRKCSH TRIM49 VPREB3 RAB3IL1 IFNA6 SNRNP40 SLX9 G6PD RTKN ENC1 ZNF827 CCDC102B EXPH5 ZNF518B PRKCG HTR1E DCT PTP4A2 ATG101 TMEM248 SLC22A5 RAD17 SOX13 SNX19 DBR1 KRT81 PLCG2 NRGN TXNDC12 PTCD3 COQ4 SERPIND1 USF2 ESRP2 GSTCD OTUD7B P2RX2 DMTF1 DHX16 NSD2 DCST2 LCN1 RPL6 TRIM11 ADAD2 B3GNT9 MPZL1 PPP2R1B DOK7 RAX2 C2CD5 PRKAR1A OBP2A MTF2 PRDM13 RPL37 CSRNP3 TSPAN3 B3GNT3 DAPK3 INSL6 ZER1 ZRANB1 NPFFR1 CEP76 CSNK2A1 ZCCHC12 CLEC4D TTLL3 PCDHA5 TASOR2 MAP4K1 MRS2 PITX1 RBP2 FGF3 HDLBP SLC44A4 CRISPLD1 TRIM31 QTMAN GRIP1 FOXA2 RFXAP RASA3 CBARP MAD2L1 DSE THOC6 SLC6A11 PPM1G CLPP BORCS6 MST1R KLK5 NR1D2 NR2F6 DTD1 SLC27A4 FAM216B CTRB2 KCNQ3 VPS18 PHF13 NPPC ZNF205 ADAP1 CREBBP TAF2 FCER2 C1R SORCS3 GDA SH3BP2 PLXNB1 ISLR2 RNF149 HCRTR1 ITPKB PPP1R14A ZNF710 ZNF311 SNAPC5 CLK2 BRD3 LCN8 ZNF575 NEUROG2 SIGLEC5 CYFIP2 RILP MRPL47 PTMA KRT32 UNC119 REG3A YAE1 ESRP1 SCN3A WDR1 RBM8A IMPACT TFAP2E IFI35 TNFAIP3 TMCC1 GPATCH3 LRP12 PLAAT4 C1QA UBA7 SARDH UNC93B1 REXO2 RFC4 TM9SF2 PRODH2 CDKL5 CCT8L2 DENND2A PHOX2A GPR68 MTARC1 ZNF440 EVI5 KIF19 EIF3J POLE2 OR5M10 LDHD ZDHHC17 RSF1 PPM1B P3H1 TRIM24 FAM124A ALKBH7 ZNF672 MDFI EOMES ATP12A MMP26 METTL26 TBC1D17 SLC41A2 ZNF839 TMEM259 LATS2 ADGRB3 CBLC MSR1 SYT15 ADGRA3 FAM32A KRTAP1-1 SFI1 MFSD1 MSL2 CPNE5 VDR PKNOX2 CNST RAB3B PRDM10 KCNMB1 PICALM ZNF302 HNRNPC OR3A3 EPC2 GSPT1 FTCD ANGPTL3 KARS1 ARPC1B ZNF708 PRPF4 GGT5 SRSF4 CD300LG SHISA5 RAP2C TUBGCP2 C5orf15 FOXP4 CHCT1 PTPRK THRA FIRRM YEATS4 AMMECR1L KDM5C STAT5A NPAS1 TTC3 RWDD3 IQSEC2 CD6 GSE1 CD3G IGFALS LRRC41 GBF1 TJAP1 TREH CD1E SPATA22 TLCD3B WNK1 SMC3 AGRP MAGEA10 PNO1 ZNF202 CPSF1 TESK1 PAQR8 OSGIN2 BLVRB ZNF638 C10orf67 PRPSAP2 CASP10 SUFU RBM47 HTR3A COL5A1 TAF10 PRPF40A ODAM SEC23A TNFAIP1 EIPR1 SCD5 MYH4

Column: 41419_2023_5788_MOESM3_ESM.txt--Unnamed_238
Caption: on five independent GBM expression datasets for all the human TFs [33] (Supplementary Table **S2**)  Supplementary Table S2
Genes (550): ADAT1 PUM2 ALOXE3 USHBP1 LZTS1 PRRG3 TYROBP BRCA1 ANKRD13B CACNG6 LTN1 CLEC4G IL22RA2 FZD1 FUBP3 MYADM P2RY2 EFHC1 NR2E3 SMAD4 AP2A1 PRR30 ZNF202 CD247 CASK FSCN3 ALG13 ERN2 PTPRK HDAC8 PLIN5 ACBD5 PTGR3 SERTAD3 RPL22 TP53BP2 RNASE3 MSH6 ZNF566 PCIF1 SALL1 OR3A3 LRRC14 MRPL37 SDR16C5 ACSF3 MMP14 ACADVL SPIN1 RP2 ZSWIM5 DOCK7 GPR32 UBAC1 CHERP MS4A6A PTPRR PTP4A2 ATP2A3 SEC24C WTAP HHLA1 BICDL2 SLC6A14 ZNF580 CCNT2 PANK1 RPS3 LECT2 CLASP2 KLK5 IGFBP7 ATP1B1 OBI1 FSHR TRIM35 SYT8 DNAJB14 NUCB1 SERPINB8 USP34 NRG1 MDGA1 SKA2 TMEM109 ZFP14 HPCA KCNAB3 PLCB1 PDCD1 KLF1 CUL2 PTPRCAP ZNF593 TRRAP ACTR8 ZNF3 OR2H1 FGF3 EEPD1 ABCB6 NSD3 ADAMTSL3 KRT40 IL17RC H4C2 PSMB8 CDCP1 KCNN3 RAD23B SMG1 ZSCAN10 TPSG1 NIF3L1 NUP35 LRRC66 CCAR1 EIF4ENIF1 PMEL ZNF337 MXD3 SLC25A36 C14orf180 EEF1D SKIC3 TAF3 SLC71A1 GRIN1 TRHDE MCUB TTLL10 RPS6KB2 FNDC3A TFPI CAST VSIG4 PDLIM4 ZNF592 NMNAT1 COX6B2 TTC3 FAIM2 HIVEP2 CCDC142 FSCB RPS16 LDLRAD4 PDZRN4 KRT9 PLEKHA5 CCDC138 CASP8 MAP3K6 WHAMM MICAL2 TSG101 UPK1A CHD7 PIGW SHANK1 GTF2H4 NRTN CACNA1G MTPAP ZNF462 UPK3A PRELP C1QB FANCF RNF144A NUP107 TFF2 NRL GNB3 MOB1A TLCD3A MPZL1 HTATSF1 TEAD2 IL12RB1 GGT1 PNN KLHL6 LHX1 SF3B1 MCM3 RSPH3 RAC3 PRB3 NUP188 ATG2B ZNF32 C14orf132 SNX27 FAM194C SLC30A7 MVK POLR1B MBD3L1 IL1RAPL2 PNPLA2 TDRD3 RIPK4 OLFM3 ITGB5 MRPL41 SH3RF1 PTEN GID8 HSPBAP1 ATP8A1 COL17A1 PHF20 TRAPPC13 ALCAM C1orf53 HYDIN CCL27 PPP1R2 ALB RFXAP XPO1 CAMSAP2 SURF2 ZNF512B SUV39H2 ZNF292 ZSCAN21 GRK4 SMIM3 KRTAP11-1 SYNCRIP GATA1 GSTA3 IDO1 TP53AIP1 GLB1 RESF1 TOMM22 VENTX RGS2 THOC2 CNOT10 SLC1A5 RSPH6A MISP FHIP2A LRP5 CLHC1 GIP HSP90B1 CACNG8 ADAMTS17 GLIPR2 SMOC1 UPB1 FAM222A CASR ITGB1 TRIM31 ITGB7 ZNF285 ATAD3B ZNF471 NIPBL CLASP1 SOBP FNDC8 TTLL4 HSD3B1 PAX3 PIGQ NSUN7 SDCBP TOGARAM1 RNF17 CHTOP RPL4 LRRC75A GPR12 LIMK1 GLIPR1 SCPEP1 ZNF682 NECTIN1 CENPT NRBF2 MUC6 GIMAP4 RHOB WBP11 TRAM1 SUSD2 CCDC60 MICAL1 ADAMTS7 IL5RA SLC11A2 ABCC3 AAR2 HDGFL1 TMUB2 TUBD1 PPP1CA BCL2L15 NENF MRC2 AQP2 GABRA6 GPR50 HOXB9 PKM TES ZNF304 TSPYL5 MAGEC3 FGD2 TNFRSF10B ATP6V1H PTGFRN PRMT7 GSPT1 SPSB3 HTR1E QTRT1 GALNT10 NAP1L1 TP53INP2 NOX1 NBN SCML2 SLC6A13 SS18L2 OR7A10 N4BP2L2 PRLH FUT2 ANXA7 CREB1 MGAT4B MASP2 ZNF184 CST8 TRPM5 CEACAM1 HIPK1 JPH4 SDF4 ANGPT4 MAPT KRT24 ITGB8 HDLBP OLA1 PSENEN FAM111B KLK10 POFUT2 NPPC ZBTB49 PI16 DDI2 RUNDC3A UPF3B RPS24 AP2M1 IKZF4 AHDC1 MPDU1 TMEM145 SLC27A2 ACTL8 PCDH7 TNK1 PRDX1 MCRIP2 PARP12 TBP SCARB1 ZBTB40 DIRAS2 GMPPA CAPZB MYOT CIB3 DROSHA AIFM1 OPRK1 RTEL1 B3GNT5 MAP1B B4GALNT3 RAVER1 CNTNAP2 REN MPO CDH7 PNPLA8 UBOX5 KANSL2 DOCK8 CDC123 KCNK15 GRM1 CD320 SMARCAD1 CASP2 CUL9 TGFB2 PPP1R14D ECE1 VEGFB NPM2 SMARCE1 SMIM8 FYB1 KLF16 ACAD10 ERP27 TFAP2A STRADA ODAPH SPG21 SLC6A3 OR9G4 CCDC78 SCRIB MAPK3 BTN2A2 CCDC85A B4GALT3 MESP2 NACA COL19A1 MATK TAF1 MTSS2 CSRNP3 BBS10 TRIM4 TERF2 UQCRC1 PMM2 CSDE1 MRS2 MAFK PKP1 BMP2 PEX11A ST6GALNAC4 RAB4B KDM2A MAPKBP1 TADA3 CACNG5 TBCE MMP16 TM4SF5 DPP9 TDRP TRIR IRF8 BTAF1 AGO3 PDIK1L ITGA2B KLK14 B3GNT3 PDE7B CD40LG TRPV3 NKX3-2 MYH13 FUT6 SLC7A7 ZNF350 CENPV PNLIP SLC26A8 AQP6 C1QL1 QNG1 TAF9B ZNF22 DDX11 DHX58 LRRC8C AXIN1 IL36R BICD1 CEP78 SFSWAP NUDT3 MEFV RNASET2 RABGGTB SNTB2 CFTR DNASE1L2 BTBD17 NFE2 OAZ2 CLEC11A DHX35 KLRK1 HNRNPH3 SLC75A1 TSKS PLN RNGTT H2AC18 LYZL2 SCAMP5 ULK1 COL6A1 ALX4 SLC14A1 ABCB11 P2RX6 WEE1 SRPK3 TMEM273 BGN TAPBP PPM1M ZC3H12B PEG3 SEMA5B SCP2 CDC42EP4 CENPH HSP90AB1 TTLL6 NMUR1 SCUBE1 PKN1 WIPI1 TRA2A MPP3 FSTL5 FSCN2 CPA2 USP21 MYOM1 NPHS1 VWA7 MLXIP SP5 ATAD2 MAP4K1

Column: 41419_2023_5788_MOESM3_ESM.txt--Unnamed_239
Caption: on five independent GBM expression datasets for all the human TFs [33] (Supplementary Table **S2**)  Supplementary Table S2
Genes (551): NR1I2 ABCC8 PRM1 ZNF561 CPSF1 FBXW2 MUC6 A2M RELL2 ZBTB44 NANOS1 FOXM1 PLA2G4F LYPD4 SLC43A1 SPIN1 MCM5 POLR3G TOM1L2 NF2 TSPAN11 RIPK2 GNGT2 SLC39A5 CTPS1 PRDM1 POU5F1B TRIM33 BCHE TNFRSF10C PPP1R12B STAT5A GATA1 ABCC3 ARHGAP22 KLK12 TULP1 ANXA2R YWHAH HOMEZ LMF2 TSC2 HECW1 CAB39L CHPF2 CEP290 TBC1D10C NREP SLA TM9SF4 PLCXD3 CLCA2 CORO1B NRAP TTPAL CXCL6 LSM5 GDF5 KDM3B ZNF263 KBTBD7 FTCD PCP2 RPL28 GTF2A1 DCLK2 ELOA2 HCK ZNF276 SET CHD6 TNFRSF1A MED7 FAM216A UBE3C SRGAP2C MAPK15 FBH1 THRA VRK1 OAT TUB AMHR2 ATP2B3 FAM222B SLC24A3 STK24 PDLIM7 MUC5AC PRODH2 PIK3CA EVC QPCTL JADE3 PAK5 PCNX4 ZSCAN1 SLC9A7 AP2M1 RAB40C ZNF419 PKD1 CYP1A2 SMIM8 UBR4 ADAT3 BPIFA3 ZNF821 CASKIN2 CASR DYRK2 MTHFR HTR3A PRDM15 LRRK1 TMEM248 KCNG3 OXCT1 KCND2 MC1R LARGE2 RBL2 HOXB1 ZBTB7B RNF111 KLHDC2 CD70 ERF TRIM31 GART DKKL1 IL17A MMUT RPL36 TNFRSF9 CHTF18 TNP1 ALPI CASZ1 ARF3 SEC11A PLPPR2 HS3ST5 CEP72 GTF2E2 OSGIN1 MTMR2 GPBP1L1 TMEM179B SPART GPN3 PLCG1 CD101 NR2E1 IFI16 SLC1A4 CAPG HGS PPP1R16B KPNB1 SLC33A1 XPNPEP2 C1QC CTSE AMN1 UBXN2A FCHSD2 CSTF2T CLEC10A MEX3C SEMA6C CRYBB2 CTU2 UCN2 PKLR EFNA3 SHC1 DNALI1 SPTB LST1 MOSPD3 TOP2B ADCY3 FOXO3 AMPD1 TSGA10IP RRP12 POLR3F DDX59 SLC7A4 RAC1 NUF2 WDR24 AKT1S1 CDSN SMARCA4 CEACAM21 ADAM9 AP2A1 BPY2 ITPRIP UBE2Z CD248 S100A2 GPX2 FAM32A KIAA1755 ANKRD33 TRAK1 COMP IFNB1 CARD19 ONECUT1 ZCCHC14 COLEC10 TSKS CSNK1G1 MACO1 CAPN9 PKP2 HTR4 ALAD ETHE1 ZNF248 SBF1 PGLYRP2 DPT SLC15A2 TREH FAM184B FOXH1 FOXG1 ATXN7L2 GNAI2 NFIC PTAFR PDPK1 EFCAB14 PTTG1IP CD80 HS6ST1 TM2D2 MMP11 H4C4 FIBIN CASP1 MS4A2 ENTREP3 GRIP1 MNDA ZMYM5 XAB2 OSCAR SLC26A1 DNM1L CUL3 MAU2 ANKRD24 SLC10A2 CDHR5 BATF3 KCNH2 RPS20 ZNF311 HSF2 RAB3A HDAC4 IL2RG SAPCD2 IQCF6 RARG TOP3B RINT1 UBXN8 CAMK1D TMCO1 UPK1A VPS9D1 ARHGAP33 CYBA PLK5 OGT CD200R1 ZZZ3 ABT1 SRPK1 SUDS3 KARS1 TIPARP VENTX FAN1 ZNF326 GSTT4 THRB IVL ADGRE2 IVNS1ABP PDZK1IP1 LRG1 AIDA C2CD4C C14orf93 KLHL31 RSPH6A FOSB NEUROG1 PTPN11 H2AJ NOTCH3 STBD1 UPF3A TCF7L2 BTRC BMP1 PADI4 MROH2B EPRS1 TM2D3 SAA1 POMC LRRC52 ADCY1 BCL2L11 KDELR2 ARFIP1 PSMB9 GPR21 GALNT1 ANKRD13C CYB561A3 SLC6A7 RHEB TSC22D4 PARP16 VAPA ZNF518A SPOCD1 GRIA2 PLEKHO1 UNC13A SPMIP2 PPIA CASP4 WDR7 ADCK5 SPAG8 PKN2 ST3GAL1 SEC22B TAF4B FUT2 COPE QNG1 CCNJ SCN2A GOSR2 FAM111A QDPR UCN3 RANGAP1 NTRK1 RNF135 SPATA16 ABRAXAS2 PDE6G UBQLN3 CHMP1A B4GALT3 ZNF518B NEK1 TAFA2 FIG4 CYB5R5 DNAJC2 RXFP3 SLC22A1 JHY NAP1L3 MAF1 DAGLA CPEB4 PTN PPP5C ZNF581 MED8 KSR1 XPO5 PCNX3 SIRT1 INO80B ZNF607 OR2C1 DHDDS ZNF496 EIF4EBP2 TXNDC11 GREB1 NDST1 KAT6B U2SURP MS4A14 DLEC1 RPL17 GRM2 SCML1 PPP4C NAIF1 FUT3 LSM12 SEC14L5 APRT CLEC2B TMEM71 MPIG6B MAX POU3F3 MAP3K9 UPF2 CDC42EP2 NOLC1 PCDHGA9 TGFB1 SYNCRIP CPB1 MTERF4 CNOT3 THAP11 SLFN12 KLK8 SLCO1C1 WFDC8 TRIO TMOD3 ARMC12 MAP2K7 SERTAD1 DDX27 TNFRSF10D ELOVL1 PCED1B AIRE HENMT1 PTGS1 ZSWIM9 QKI KLHL13 MAP4K5 TSN CMKLR2 RRP15 NUFIP2 NYX PLEK ANKZF1 ZC3H13 INPP5K PTCH1 KMT5C ASMT BAZ2B MOSPD1 EVI5 A4GALT MINDY3 GARRE1 INTS15 RIC8A NR5A2 DRD4 GSTO2 TEX264 CALML3 MCF2L CLIP4 SURF2 RBBP5 FLI1 LRP3 FBXW4 ZNF182 KREMEN2 SUV39H2 MTPAP HERC1 HOXD12 LAP3 ITGA3 SEC62 SLA2 KRT12 ZNF37A SHOC2 MS4A7 ATP6V1G2 DYRK4 CHAD SCARB2 MED1 ZC3H12B MSL2 RAE1 RIOK2 NUDCD2 CREB5 KRT33A TSPAN4 DDHD1 TMEM39B IDUA SLC7A1 MON2 TIMP1 C11orf42 ATP5PB GGA3 MFSD2A SBNO1 ZNF57 PDIK1L BMPR1A NPTX1 GLTP TCERG1L TTC13 TRA2B RIPK4 LRRC4 GPR18 KRT83 KRT13 MIER3 CCDC85B GSX1 IL22RA1 TRAF6 CD3G IMPDH2 BDP1 ABCG4 CTNNBL1 OTUD7B SPAG9 CCN5 ZNF24 KANSL1L RBSN LRRC41 CD28 ZNF639 ATP10A ZFP41

Column: 41419_2023_5788_MOESM3_ESM.txt--Unnamed_240
Caption: on five independent GBM expression datasets for all the human TFs [33] (Supplementary Table **S2**)  Supplementary Table S2
Genes (543): KIF11 DDX60L SEMA3A PGC FAM168B CDC34 SORT1 SENP7 RPL15 NMRK2 AMHR2 COL18A1 HTR5A MSL1 ANKUB1 CASP10 HEYL NRGN FAM8A1 RRN3 NEU2 ZNF414 TMEM119 TCHP PPFIA1 SOCS3 TIMM17A KCNA1 TSPYL2 FSTL1 ZCCHC4 TRIP6 CSMD2 FBXO11 SPAG16 NUTM1 RAD52 GNG12 UBA7 TRAPPC11 PHKA2 TESMIN TMEM229B IRGQ CDC25A BEND7 TSPO ZNF248 SLC52A3 CYP4F2 PRRC2C VTN PRSS50 FSAF1 GATAD2B SARDH POLH ISOC2 KCNK2 IL36A HK1 PKP3 TBC1D21 TP53AIP1 PPP1R12A NELFB FUBP3 CCDC174 CPNE7 UACA NEU4 SPATS2 CLN3 GRPR RANBP3 NAP1L3 GAB4 DRC9 ALDH1A2 SLC20A2 SEC61G FUT2 SSPN ATP9A C1orf56 DYNLL1 TMEM45B YTHDC1 LRRC25 TP73 CARD19 PLIN5 ZNF142 SPP1 CAMK1 MC2R SYP CHRM2 SMC3 GNPTAB CD300A FUBP1 ACP3 MTARC1 EXOC3L1 ZCCHC24 LANCL1 SPAG9 SIAH1 SREK1 TIMM13 FLT3 SMARCC2 ZPR1 RPS14 UCP3 ZFP1 MAML3 PIGM MYCT1 FFAR2 ADAM20 WNT6 ZNF224 CABLES2 PGLYRP2 ELOB CR2 PCDH15 KCNIP3 GPN1 CD5 KCTD2 C21orf58 CAV3 HDIP1 ABCE1 S100A16 TPD52L2 L3MBTL1 SPN NID1 CCKAR NDN PRG2 CD200R1 ZNF536 HES6 TRABD DDX25 PRRX2 NEMP1 TTC39A TWNK GPR85 TAS2R1 DYRK1B TMED1 DBF4B HPX ZNF74 PLPPR2 RNF185 KCND3 LY6E MCRIP2 KHDRBS1 GCC2 CCDC150 DNAJC22 ZNF221 LUC7L3 ZNF670 TNFRSF13B IFT140 HTR3B TGIF2 AKR1C3 CASP2 C6orf58 SEC61A1 LPIN1 SYDE1 HAND2 DNA2 NABP2 GNL2 ZNF24 MOBP SOFU1 RANBP2 PRR18 BRD4 ATP8B3 LHX4 NUDC PADI4 VANGL2 POLG PI4K2A WDR5B SSTR3 NPHS2 ATP2A2 ANGPTL3 ZNF711 RASGEF1B WDR26 THTPA DDHD1 SLCO1B1 TXNRD2 RNFT1 TCF7L1 RND2 SCAF8 POU3F1 XPO7 FSCN2 IL36R PUM2 ZC3H7B TLR1 FOXA2 BHLHE40 TTF2 CNTD1 ERC2 EGFR RAP1GDS1 ANKS6 RBM39 DUSP26 ZNF77 TXNDC12 TM4SF1 EVI5L HNF4A TRIM29 HSP90B1 METTL8 CEACAM3 RXFP3 AFF1 PAWR ASB15 FHDC1 ANAPC4 DENND1A NAA35 SH3BGRL RPL32 SH3RF1 IL17A XRCC2 HNRNPA3 TNPO2 KRT222 SYNJ2BP TDP2 PCDH18 LGALS12 SCGB3A2 C20orf204 LDAH CD101 AKIRIN2 FAM53B OSTC IKZF4 NKX2-8 LRCH2 ATXN2L LARS2 MYCBP2 CDH8 ETNK1 SLC22A14 SPDEF IL4I1 KIAA0753 ST8SIA2 CYLC1 SH2B1 PLA2G2D ARF6 SLC1A5 TMPO AURKC SLC25A28 RASSF5 TRPV5 CREB5 DCBLD1 GPR32 ZFP91 RDH8 RPAP3 SFTPB GPR65 ADCY9 SFMBT1 KRT32 ARMC6 WDR19 ANKRD12 P4HA1 CYP2A6 SNRNP70 QRICH2 ANGEL2 TPCN1 PAX5 SRPX2 CEP290 CDHR5 AVPR2 SERINC2 ZNF547 HEXA SLC9A3 SHISA5 AASDHPPT RBL2 DSCAML1 UAP1L1 WNT11 TCF3 EFEMP2 NADK ZER1 MICU3 CCN6 CLDN6 STK3 ANXA1 PHLPP2 TSSK6 INSRR KAT6B GTF2H1 P2RX1 UPK2 PRLH KRT15 GAS1 FNDC3B IGF2BP3 IL10RA ZSWIM6 KRT2 UBE2L3 CCAR1 MCM6 TOMM20 CASP7 SERBP1 TMEM220 AGPAT2 AKAP1 GRID1 CLASRP VRK3 GOLT1A EFNA5 USHBP1 KIF2A DAB2IP FYRD1 PRKCE CD40LG FGF18 PRPS2 SCEL ARTN RTCA ZNF474 PCSK5 RRM1 ZC3H12B DAPK3 ATP10D RCSD1 EPB41L4A HOXB1 EIF4A2 EPHX3 FUT7 NUP107 ZNF7 PRDM11 MED30 PRODH2 SLC32A1 CEACAM1 SLC1A2 ERGIC3 PZP MCMBP CDH17 SELE MAPK11 CGNL1 GUCA2A UBE2D3 INSL3 CD40 POU4F3 KBTBD6 DLGAP4 ARHGEF12 COMMD1 GAA CAPN1 DNAJC4 MAGEF1 ZNF559 IMP4 UBN1 PRAP1 DNM1 KMO PDE4C AGPAT5 N4BP2L1 FOLR3 MTRFR HERC5 FCHSD2 MGAT3 SRRM1 PHKG2 ZNF460 BRD7 PPP2R2A TBC1D9 NCR1 ZNF280D DNAAF2 KMT5C CXorf38 IL24 GPR173 SRSF1 ENHO LDHA DNAH2 SEZ6L MTRES1 ELP3 TARS2 ADAM22 CEP68 ZSCAN31 GRIN2D RNF135 RPLP1 SLC5A2 RPS6 MYBPH TIMM50 MAPK15 ASPG BEND3 GBP1 RUNX2 DIP2C SPDL1 ZNF92 LRRTM1 SLC12A3 ZNF398 RSRC2 MYO16 MT2A ARMC1 NARS2 GARIN3 RPL3L ABCB8 CPED1 GRM4 SYK ZFP36 OSGIN1 NAIP AKR1B10 ZMYND8 MCU GYS2 ZNF45 CHRNA2 TM2D1 CDC42BPA L3MBTL3 IGLL1 YTHDF2 CLHC1 CTDSP2 GK CDON NRROS PIGO ATP1A1 PLA2G6 MYBPC3 GTPBP1 CRYBB2 PTCH2 NOS1 SPMIP3 UGDH GAREM1 WDR1 SLC35A1 CFAP299 P2RY11 NALF1 EIF3E PLOD1 OPRD1 GRINA CHORDC1 HOXB8 POU2F2 TSPAN32 ZNF689 IGDCC4 ZNF606 OR3A1 PAK1 CFAP410 NLRP3 H2AP FXYD2 H4C7 KATNBL1 OMP KLF9 GRPEL2 E2F3 DYRK2 AGPAT1

Column: 41419_2023_5788_MOESM3_ESM.txt--Unnamed_241
Caption: on five independent GBM expression datasets for all the human TFs [33] (Supplementary Table **S2**)  Supplementary Table S2
Genes (548): PRB3 PAX6 MOB3A SNAPC3 MDH2 FXYD3 PLP2 ADPRHL1 DUOXA1 CALCOCO1 MC4R HEPH DHX16 CLK4 WIPI1 BRSK2 ATP6V1C1 CCDC61 RAD23A MTUS2 KRT16 PLEKHA6 PWP1 MRPL37 ARMC7 GOT2 CARMIL3 TRARG1 CYLD DDX54 BUB3 NXN RGS7 ADAMTSL4 ULK2 CDH15 TSPAN12 C10orf88 ARSK TSPAN6 MVD GCSH SASH3 BRS3 HAS2 MANEA PNPLA7 ABT1 PCDHA5 RRM2 ZNF619 HRC KLK4 GJA3 FMNL3 MECOM OR11A1 ZC3H13 CDK2AP1 FOSL1 UFL1 FBLIM1 ZBTB32 RWDD2B CDC5L ATP5F1A YTHDC1 FLRT1 APOBEC3C CLCA1 SPMIP5 RIPPLY2 TAS2R3 ABO NUDT11 RPL37 DDX59 MEX3A BHLHE40 SLC22A12 RPS11 TMCC1 PIGT EML3 ABL2 RIPK1 ZNF280B PLEC TSGA13 PURA TBXA2R DNAJC14 NOBOX TIMM8A USP13 FOXE1 NMRK2 STAT6 TTF1 C12orf43 TACSTD2 RECQL5 SERPINA4 CCL21 HRH1 SCAPER UGT1A6 RUNX1 MUC3B PDCD1LG2 POLR1E LAMP1 PM20D2 OPRL1 OTOR ADPRH PCYT1B RGS14 KANK1 LRRC49 NCOR2 KCNE3 PEF1 RHO SLC5A5 AGTPBP1 ZNF25 ABHD6 ZNF496 RPL31 STK33 MTMR8 MYOG YIPF5 IBA57 RAC2 C10orf67 MRPS17 FLNC SNTG2 ATF7IP2 KLK8 CALY EIF2S2 NET1 GRN BRD4 SRRM2 MGAT5 TTC3 TGM6 ALDH4A1 APOC2 HAPLN2 MYBL1 USP10 CPT1A RXFP3 TSC2 TADA3 ZBTB45 KRT23 PCNA NOXRED1 HNRNPA1 INPP5K H4C13 NFYA TFAM HES2 PHF19 ADGRE2 ASF1A TNIP2 RPL23 RNF135 CCNT2 KRT3 AFF2 PLSCR3 NMNAT1 DGKD CFAP46 DCUN1D2 DNAAF8 CEACAM4 ZNF280D KCNJ3 MUSK DYNC1I1 APC GNAI2 SPATA31E1 PRRG3 PDE7B PLXDC2 MON2 TEAD2 RUSF1 PADI1 DELE1 DNAAF5 PGK2 CROCC ZNF227 ATG2A KCNS2 MYOM1 TEKTL1 P2RX6 LSM7 PGLYRP1 SHTN1 ATP2B3 WBP4 TAOK3 SMIM3 TTF2 RPA1 DNAJC3 METTL25B RBM14 FCGR2A CCND2 SLC22A2 ZNF536 LTA NUP35 DLEC1 ZCCHC18 PNN MGA MKRN1 NRBP1 LPXN GBP2 HCN3 TNNI2 PLA2G12A TCL1A MED20 FBXO5 SAG CAMK2G THOC1 RS1 SOCS6 ATAD2 COIL ZNF583 SNX22 TBC1D12 GRK1 GPR62 ZFP82 SEC61G CDSN NCR1 DBNL PAOX CREBZF CHRNA4 VSIG4 MYH13 HSBP1 NIF3L1 PNKD SETD1B EDRF1 SLC28A2 AIFM1 ZNF79 ARHGAP35 KCNIP2 EXO5 MAP1S CMSS1 GSTA4 PRKAB1 TOP2A RPL30 ZBTB37 TES THAP12 TP73 ANKRD16 PAX2 PLEKHG2 PRX LFNG TACC1 LRFN4 UGDH RBMS2 CPZ BICD2 ARCN1 MS4A14 ZNF662 NR1H4 TMF1 FBXO28 MYF6 IL17C SNTB2 KIAA1549 LMNTD2 GATA5 RBM34 SCARB2 SMIM7 CLDN2 LDLR CACNB1 NGF ZNF3 POMGNT1 UCHL5 STX16 GSPT1 TUBB6 PRKCI DPYSL3 TYROBP PKD1 EMD DNAJB13 ANKRD27 TEX10 BTF3 PSAPL1 GIGYF1 SDC4 NAPSA ZSCAN16 SPN GNS DMXL2 SH3TC1 SULT2B1 TAS2R1 ANXA2 GABRQ KCNH4 MYH11 KLHL20 ANAPC2 APBA1 CABIN1 PRSS1 ARHGAP28 CBLL2 GOLGA4 SASS6 RAB22A EPO SAMD3 FGF18 TTR FNDC5 FAM181B OSBP ZNF467 CERS5 PDXDC1 ZNF513 RAD17 ZNF285 DNAJC17 CIB4 CD207 KRI1 NLE1 KRT4 ACOX3 IL10RB CRHR1 KCNH6 BCL10 OTUD4 SEMA6C LCE1B CYP27C1 C2orf42 RPP14 POLM RAE1 POC5 B4GALNT3 PIPOX SLC27A1 TRAM1 TAF11 CAND2 PRDX6 RAB20 RP9 GPR25 HEXD SNAPC2 KCNH5 POU6F1 GRIP1 BMP15 PTPN12 STAT2 MFF C4orf17 KAT6B TTC38 TAB1 TMED9 SLX4 CNOT6 SPINK4 TULP1 UBE2D2 MLH3 KCNH1 AP3D1 XPNPEP1 XPNPEP2 GLTP SCEL TAAR5 IFT56 SLC14A1 NADK INSRR FZD7 SULT1C2 GNAS DNAJC6 TSACC BCL6 UBIAD1 HK2 DMP1 MTG1 PDE8A FRMPD1 SH2B3 HLTF RNF41 C8orf34 GLYR1 MROH2B SECISBP2 CHAF1A HTR6 HSF4 CD80 C1orf35 H1-4 MEIOB MKRN3 KARS1 RTP4 SEMA7A EVA1B RTCA JAK3 IL17RA TMEM95 CD101 MICU2 ZMIZ1 ITSN2 SOCS1 ADAD2 THRAP3 UPP1 COX18 VMA21 ADCY6 DIPK2B NLGN1 HADHA SKIDA1 ATP6V0C VASH2 BMP2 ZNF721 SRSF6 OTUD7A GRM7 BAX DTNB ZNF562 MOG MAPKAPK3 SERPINF2 ADAM9 CKLF PINX1 PRPS2 GATA1 PLK5 ITCH HAS1 CELA3A STAG2 TAPT1 ZFAND3 PSD HOXA11 GRIK1 DAD1 GDAP1 ZNF493 TLR2 TMEM184A LPAR2 L3MBTL3 TMX1 LPAR3 CD33 DYNLT3 MAD1L1 CYP1A1 UBAP2L TASOR SP3 DNPEP ZNF571 ELMO2 RDH12 IL16 PYM1 SNAI1 SMOC1 IRF4 ZMYND8 ASH1L PTGS1 SLC44A3 KLHDC9 DHTKD1 HACL2 IDI1 SET ZNF136 KRTCAP3 SCRT1 OSGIN1 CD79B UQCRB HUS1B

Column: 41419_2023_5788_MOESM3_ESM.txt--Unnamed_242
Caption: on five independent GBM expression datasets for all the human TFs [33] (Supplementary Table **S2**)  Supplementary Table S2
Genes (552): RFX7 STIP1 RCN2 LGI3 TMEM230 IRS2 COX6B2 AGER FOXF1 FAM204A UBA2 CYP4F22 CBS PPP4C ADRA1B RANBP3 RPS6KA6 SORBS3 OR2H2 ZNF555 PIP4P1 SQSTM1 SIGLEC7 KAT6B MEST NMUR1 COL17A1 PORCN GUCY1A2 CYLC2 FBXW11 TAT DENND4C CDHR5 RARG UNC119 FTCD TMEM47 IFNA16 PCGF2 ASH1L NCR1 MED13L CD248 CHCHD1 ARHGAP1 RUNX2 PERM1 SPATS1 RBMXL2 RASA2 SPRN SAMD4A OSBP ANKRD13D CHST9 INKA1 FAM20A BPIFA2 HCK SMOC1 SRSF1 CIZ1 PDGFB RNASE3 RNF146 AP2B1 UNC13C C2CD4B CADM4 DNAJC15 HYAL4 CDCA7 CTBP2 ZHX2 STAG1 TRIM52 TRIM29 PTPRCAP SPDEF TREX2 C8A CPNE2 ERCC3 CPSF1 MYH14 EFS DGCR2 TMEM94 ZNF32 CDH2 GHRHR CCNT2 ELK4 E2F4 EXOC6 SOCS6 CEACAM7 CALD1 GTPBP4 RAB33B PNISR USP37 PHF19 CSF1 ZER1 EIF4E2 RTKN2 LGALS13 ZC3H4 SYT7 SLC4A2 KAT7 TYMS ZNF276 HABP2 B3GNT5 TMEM255B UNC45A PPFIA3 FOXN1 TH UBN2 FGFRL1 CACNA2D2 YWHAB HEBP2 BMP4 ELAVL3 EXOSC2 ZNF605 RIOK3 OLA1 KCNK1 SPINK4 SFRP5 SH3BP1 PA2G4 ZSCAN9 LRRC4 LYPLAL1 MBD3 HCN1 FAT2 ACBD5 SLC6A13 CASP8 SGPP1 GCKR TRIP11 PAX5 SPEF1 CLDN3 GPR65 TNXB LYRM2 KCNQ4 CD28 CCL17 TRIM50 ZCCHC17 CEACAM1 GRK6 SNX5 SPMAP2 ZNF398 TCF3 KCNQ2 MARK2 TGOLN2 UPF3A POLR2F DRD1 ZFP36L2 LRP3 SBF1 OSTF1 TMEM151B HBZ NOS1 FZD9 ACSL6 SLC15A3 TRAPPC10 P2RY2 CAPN13 FCGR2C WNT11 CARD6 BFSP1 PDS5B SERPING1 MRGBP WDR82 TRAF3IP3 TBC1D20 CNP NTN3 ANO9 HK3 IL17A PLIN3 NCOR1 TTK SLC7A8 CSNK1E DAD1 MED31 RBPJ SRD5A2 ITGA9 BAG6 VAMP4 RECQL4 TGM1 TUBB6 OR10J1 CRNKL1 KRT4 PRSS16 AGPAT1 SLC25A19 CD79A MBOAT7 PTPRB EXOC3L4 CHRNA4 ZBP1 INCENP KLHL28 S100A4 HLTF B3GNT8 RNASE6 AQP7 NAT16 MTFP1 GABRA3 SCGB3A1 UPK1B LONP2 PCM1 SNAPC5 SGTA ARHGEF4 DACT1 PKNOX1 ACTR3 S100A1 PLCD4 HSD3B1 GGT6 ADAM18 CACNB2 RNASE1 KDM6A RAB7A SLC18A2 TIMM13 VGLL1 ZNF594 SCNM1 PHF21A PLS1 S100A5 STK11 HHATL MYOF ZNF805 TFR2 LY6K SKIC3 ZNRF4 CDC5L MAP7D1 ITGA2B RBP7 ZNF326 ASXL3 KANSL1 FKTN EFCC1 CFAP298 UTRN DCX TACR1 MORC4 MPZL2 ATP12A TSC22D1 RNF141 RUNX1 MITD1 GIP ANKRD13A PIGR NCOA1 PTPN22 KIF21B SUCLG1 SYTL3 INIP SERPINA4 SDC2 ICA1 MYL3 H2AJ PLEKHG3 ADAMTS2 MTNR1A KLHL13 TPCN2 LRRC8C GRIK3 GIT1 CCR3 ESR1 ZMYM5 DNAJC6 SMU1 GRM8 SRSF9 MSANTD2 ZNF559 RALGAPA1 NFATC2IP ETV2 CDHR2 PNMA3 PRRX1 SLC22A16 CBX5 ITPK1 WNT6 GFRA4 SLC25A39 ELOA2 SGIP1 OTULINL GPT TRMT11 HSPA6 EIF3L ACAP2 HNRNPH3 ZBTB45 ILRUN KAT2A PCDHGA10 ZNF589 SPAM1 FAM20B UBOX5 MEX3A FBXO2 GRIPAP1 CCKAR APOA1 NOD2 PPM1D NCOA6 PGC PSORS1C1 NUCKS1 ERC1 CTAG2 SYT11 HSD11B2 YIPF2 PTGER3 NABP1 FAM149B1 SPINK5 RPS17 AGFG2 ZNF354C VWA8 TMEM168 PIK3R2 ABCB8 SSR2 CASP10 SPOUT1 VAMP8 TFRC TMBIM1 ZC3H12B B3GALT1 LRRC20 SYT8 PRPF18 NEUROG3 SNRNP70 IGF2BP1 CD6 SOD2 ACAD8 EHD4 BRME1 TRIM33 MTRFR SDC1 CSNK1D PPP1R16A PDLIM4 EHD3 PPIA CD96 KRT6B CRHR2 RHOF XRCC4 PRM3 CCNF CEACAM5 MRTO4 UNC13D PAXBP1 CRY1 ADAM20 ABCB7 LAMB2 TRIR SPDL1 PARP2 SERPINB13 LATS1 PSMG4 SHROOM3 NEUROG1 ABHD6 INHBB CHCHD7 IL16 SLC26A8 TEX13A SYK PLEC SERTAD3 RYK COL11A2 TRIM40 RYBP PTEN TAOK3 PTX3 KRT12 SPARC ACTMAP ANXA7 ZNF786 CD8B EPPK1 KRT25 LMTK3 SNX22 C10orf67 UBXN7 CHRND CAV2 MED14 DDAH2 KIF1C MSL1 IRF6 PAQR5 AAK1 IRF4 NOAZFP NCKAP1L OR3A3 EPHA8 NRIP2 VPS13B BDKRB1 WRAP53 SEMA7A SPRTN CCDC9B CYP1A2 KCTD15 CYP2W1 TTC33 ERICH3 COPB1 C6orf58 RBM8A SOX6 GRAMD2B ZNF669 ITGA5 ZSCAN2 DOK7 ARHGEF7 SV2B C16orf82 GPR143 ZNF300 IRX1 CDC25C RFC1 DNMT3B PISD ZDHHC18 CDK5 LY9 SENP1 EIF3B NEFL CSH2 MTCL3 MEP1A NCAM1 PLCB3 TSC22D4 NRG2 SPATS2 KRIT1 TICRR VSX1 SGSM1 SLC16A3 IFT122 ZFP2 UBC SMPDL3B CAMTA1 TATDN2 IL32 WDR33 LRRK2 TRMT61B DCDC2 IFIH1 CEP57 GOSR2 SPRED1 VCF1 GNA15 MPL PRDX6 PPWD1 SP1 TRIM36 SNRPE LTBR APOC3 KANSL2 DOCK7 CLEC3A OR10H1 SART3

Column: 41419_2023_5788_MOESM3_ESM.txt--Unnamed_243
Caption: on five independent GBM expression datasets for all the human TFs [33] (Supplementary Table **S2**)  Supplementary Table S2
Genes (541): LAD1 ADRA1A TBCD HES6 ZNF467 SEMA4A BRD9 RASSF7 CUEDC2 COPA GABRA6 KIAA0586 PNISR HLA-DMA CSTF2T KCNB1 ECM1 TGM3 ENTREP3 PPP1R13B NCR2 TUBD1 ATP5PB ECH1 BPIFA1 NR2C2AP NEFH GSK3A ZNF155 LMTK2 RPS24 MYOF MYO1F SOAT1 CCS SUMF1 POLD1 PSKH1 HNF4A TNNI1 ISM2 GYPE FERMT1 BUB3 COIL GDF2 RBM39 RRP1B SFRP4 MYO1A CHMP6 SLC25A20 CYP11A1 NOLC1 AFF2 MTNR1B STKLD1 RIOK3 OPRM1 PITPNM3 ITGAV DST ZNF609 VPS33B SAT1 CRCP TP53I11 CENPK SLC22A7 JRK PCDHB9 USP45 CDC27 LY86 KMT2C PCYT2 LIMK1 BBS10 ACTL6B UBE2G2 DNAJB14 CNOT1 PRLR AP5S1 GRIN1 BGLAP FPGT TEX30 FBXO11 RHAG FAM76B TP73 ZNF264 TARDBP FCGRT HEMK1 ATOH7 VNN2 JAK3 CORIN SLC13A4 ARHGAP1 B3GNT3 BCL2L11 USP1 HAO2 NAPG UNC13A HAS2 PCDHA10 RASSF4 SNX18 PHF1 LRRC37B HMHB1 SORT1 SH3GLB2 TAF7 KRT5 ZNF93 CUL7 ANGPTL3 EPHB4 SQSTM1 GABBR1 EFS SPP2 SERPINA6 IVNS1ABP RNF32 KLHL20 ALDH2 DNAL1 RBPMS2 DHX15 ROCK1 SYNJ2BP VWA8 RACK1 SIDT1 SECISBP2 CILK1 FOXE1 TBC1D9B NUB1 MAP7D1 ZNF232 PLXDC2 HOXC8 LCN8 CRLF2 RTN4 PDX1 PTCRA CDC42BPA CRB3 CNTD1 MRPS25 HDAC2 NFIL3 SH2D2A ZNF462 PTEN EXOG NFATC1 COL11A2 HSPG2 CD276 STK17B MACO1 ZDHHC8 TSLP TRMT2A HOMER3 ASB12 PLPP3 AMDHD2 DOHH SUN3 MASP1 PPAN ANKRD16 HMGN4 HMX1 ZNF808 APOA5 NFAM1 DUSP1 SH2D4B DOC2B RTCA FAM13A C2orf80 IL1RAP CARD16 SLC25A1 CEACAM21 PARD6A SMAD2 POU3F3 KMT2E STN1 GPR52 PIGF RBM12B SOX2 CD84 SPOCK3 LARP1 GLYAT ENHO CSTPP1 DNER CD83 TP53TG5 CEP95 UCP3 CDC14B ELP3 PHF20 SLC2A14 CLASP2 TGFBR2 IFI16 PHACTR4 HASPIN XIAP BBS12 NCOR2 CIMAP1A ACKR3 PCNX2 HMOX1 CRKL TRIM5 DDX47 AK5 G0S2 SMARCC2 TFF1 NOTCH3 ZNF75A CLDN15 SFPQ TMEM92 TMEM95 STMN1 NACAD RASA3 PLEKHH1 NFKBIL1 TCIRG1 SMC3 INPP1 DUSP2 PHOSPHO1 FSTL1 ACADS FAM161A PRKCG SERPINB13 MDFI PAQR5 PYGL FLNA OCA2 CPNE1 GPR65 EPN1 PHYHIPL ACTN1 FOXN2 SSTR3 GAS1 MOB3C RPL37A PLXNB3 MAP3K7CL SEC14L3 PACC1 ZNF789 DSPP SLC6A5 FAM110B FOXP3 HEXA ZNF253 SYCP1 HNRNPL ALCAM GSTM3 HCFC2 MAT1A PRDM14 GBX1 SPRED1 IL1RAPL2 SNRPE FKBP14 CIDEA MBD3 GPM6A PYCR3 LRP2BP PIEZO1 ZNF786 SARM1 GYPB TMEM179B CIITA HMGXB4 SRPX SLC39A4 GPR25 SEMA3F PGBD1 ZBTB7B BRF1 SLCO1A2 EXO5 PPP4R3A CD7 TCF12 ZBTB24 B4GALT2 RHOT1 ZNF37A UBAP2L CERS3 TPSG1 NENF ZNF572 BLVRB NCR3 TTK MSR1 ACBD3 LSS LOX ELOB PTGER3 ETV4 ZBTB5 PLCB1 CDYL SLC7A1 CD28 VIM NECAB2 GALR2 CEACAM6 ZFYVE21 GARIN4 PSME4 ADAM9 GNB1 PDSS1 CPXM2 ELAVL4 PNKP FAM174A TMEM270 BFAR SLC7A6 ZNF200 NPPB IDO1 CCKAR HEBP2 SPDEF GLI1 SIRT1 SARDH TAOK2 OR5I1 VSIG2 TNFRSF1A OR7A10 KIF19 PBOV1 CYB5R1 HSPBP1 EPC1 TPRN AGO2 KLC1 HEXB ZDHHC19 CHST5 CYP1A2 NEURL1 GATA5 PHF7 HS3ST2 RPL12 ZNF202 C1orf216 CCL7 APBA3 LYZL4 HGFAC NXT1 SMARCA4 ADH6 DOK6 PHTF2 SP140L TMUB2 SPAG1 PADI4 THADA SMARCA5 METTL1 NEU2 FSCN1 SLC27A4 EML4 LAIR1 HMGN5 SNRPD1 PKP3 C9orf50 PRKACG SETD2 LFNG CYTH1 SDHC ELMO1 ATXN3 TSPAN13 EFHC2 MTCL3 PPP1CC CDH26 CHAC1 MAP3K6 CDSN IKBKE VIL1 TM4SF5 TAX1BP1 FSD1 PTPN21 KLF11 AFF4 CLCA1 CNGA4 DCAF8 CCT2 ATP4A MYADM AFP ZNF544 MED30 ZNF44 PLIN5 DRAM2 FUZ CCDC70 TMEM259 MTMR1 LAMTOR2 KAT2A PDE6A KLHL42 GSG1 SLC39A1 UBE2E1 ITGAX TMEM43 PDGFRL PEX11A B4GALNT4 EEPD1 LDHA STAT3 TMT1A GSDMC HMCES TMCC2 PRCC FUBP3 IL11 POFUT2 SAMD5 LILRB5 ZKSCAN2 CCL20 USP34 TNFRSF10D ZNF226 GPR173 OFD1 PARPBP AUH CCNB1IP1 SRGAP2 WHR1 TTR ERGIC3 ARMC8 KARS1 KCTD20 RAB7A WNT1 SH3BP1 CCND3 KCNA2 SYNJ2 SLFN5 RTN1 YPEL1 ZNF302 PAWR RBM45 APOL3 RSU1 ZYG11B PRKAB1 HDAC7 RAD1 S100G CLDN4 RICTOR PMM2 CHPF2 HNRNPR GNB3 ORC2 MEPE ATMIN TOX3 PAFAH1B1 GLP1R GJD4 CKAP2 ZFAND3 MAD2L1 EIF1B MAGI1 LAPTM5
